Paper: PMC5513709
Gene lists read by software from the paper's tables and supplementary files (Rummagene). Names were converted to human gene symbols, whatever the organism studied; row order is not kept.

Column: mBio.00576-17.nxml--Gene_product
Caption: cells with KSHV infection or transfection of KSHV miRNA mimics compared to control cells (**Table 1**)  Gene expression profile for the mevalonate/cholesterol pathway in primary endothelial cells+KSHV (48 hpi)HMGCS1HMGCRMVKPMVKMVDIDI1FDPSFDFT1GGPS1DHCR7PGGT1BRABGGTBCH25H
Genes (13): CH25H, DHCR7, FDFT1, FDPS, GGPS1, HMGCR, HMGCS1, IDI1, MVD, MVK, PGGT1B, PMVK, RABGGTB

Column: mbo003173379st1.docx-0-Gene
Genes (7): FDFT1, GGPS1, HMGCR, HMGCS1, IDI1, MVK, RABGGTB
